Gene lists read by software from the paper's tables and supplementary files (Rummagene). Names were converted to human gene symbols, whatever the organism studied; row order is not kept.

Genes (41): ABCC2, ABCC3, ACOX2, ACTB, ADH1B, ALDH3A1, ANXA10, ARG1, CCL20, CD36, CES2, CGA, CYP1A1, CYP2A13, CYP2C9, CYP2D6, CYP2E1, CYP3A5, CYP7A1, FASN, G6PC1, GAPDH, GZMB, HRG, HSD11B2, IL6, INSIG1, LMNA, LY6D, NQO1, NR1I3, POR, PRKDC, S100P, SCARA3, SCD, SLCO1B1, SULT1B1, SYT1, TNFRSF12A, UGT2B7
Column: EXCLI-19-135-s-001.xlsx-SI_Table_1_qPCR_primer-Gene_symbol
Caption: Supplementary material

Genes (41): ABCC2, ABCC3, ACOX2, ADH1B, ALDH3A1, ANXA10, ARG1, CCL20, CD36, CES2, CGA, CYP1A1, CYP2A13, CYP2C9, CYP2D6, CYP2E1, CYP3A5, CYP7A1, FASN, G6PC1, GZMB, HRG, HSD11B2, IL6, INSIG1, LMNA, LY6D, MLXIPL, MT-CO1, NQO1, NR1I3, POR, PRKDC, S100P, SCD, SLCO1B1, SREBF1, SULT1B1, SYT1, TNFRSF12A, UGT2B7
Column: EXCLI-19-135-s-001.xlsx-SI_Table_2_mRNA_fold_changes-mRNA
Caption: Supplementary material

Genes (23): ADH1B, ALDH3A1, CYP1A1, CYP1A2, CYP2C19, CYP2C8, CYP2C9, CYP2E1, CYP3A4, CYP7A1, FASN, HSD11B2, LMNA, NQO1, POR, PRKDC, S100P, SULT1B1, TNFRSF12A, UGT1A1, UGT1A3, UGT2B15, UGT2B7
Column: EXCLI-19-135-s-001.xlsx-SI_Table_3_Protein_fold_changes-Protein
Caption: Supplementary material

Paper: PMC7068204
